Paper: PMC8280527
Gene lists read by software from the paper's tables and supplementary files (Rummagene). Names were converted to human gene symbols, whatever the organism studied; row order is not kept.

Column: Table_3.XLSX-Sheet1-Table_S3_Subtype-based_differential_expression_pattern_of_prognostic_FRGs_between_tumor_and_normal_control_tissues
Caption: CC patients, the subtype-based differential expression analysis was also carried out. As shown in **Supplementary Table 3**  Subtype-based differential expression pattern of prognostic FRGs between tumor and normal control tissues  Click here for additional data file
Genes (13): ABCC1, ATF3, AURKA, BID, DUSP1, HELLS, NFS1, RRM2, SLC1A4, SLC2A3, TXNIP, VLDLR, ZFP69B

Column: Table_2.XLSX-Sheet1-Table_S2_Differential_expression_pattern_of_prognostic_FRGs_between_tumor_and_normal_control_tissues
Caption: TXNIP, VLDLR, and ZFP69B, were significantly related to CC overall survival (Figure 2 and **Supplementary Table 2**)  Differential expression pattern of prognostic FRGs between tumor and normal control tissues  Click here for additional data file
Genes (9): ABCC1, ATF3, BID, NFS1, RRM2, SLC2A3, TXNIP, VLDLR, ZFP69B

Column: Table_1.XLSX-Sheet1-Table_S1_The_FRGs_retrieved_from_the_public_FerrDb_database
Caption: 2020. After removing the duplicates, 260 FRGs were finally obtained for the following analyses (**Supplementary Table 1**)  The FRGs retrieved from the public FerrDb database  Click here for additional data file
Genes (240): ABCC1, ACO1, ACSF2, ACSL3, ACSL4, ACVR1B, AGPAT3, AIFM2, AKR1C1, AKR1C2, AKR1C3, ALB, ALOX12, ALOX12B, ALOX15, ALOX15B, ALOX5, ALOXE3, ANGPTL7, ANO6, ARRDC3, ASNS, ATF3, ATF4, ATG13, ATG16L1, ATG3, ATG4D, ATG5, ATG7, ATM, ATP5MC3, ATP6V1G2, AURKA, BACH1, BAP1, BECN1, BID, BMAL1, BNIP3, BRD4, CA9, CAPG, CARS1, CAV1, CBS, CD44, CDKN1A, CDKN2A, CDO1, CEBPG, CHAC1, CHMP5, CHMP6, CISD1, CISD2, CS, CXCL2, CYBB, DDIT3, DDIT4, DNAJB6, DPP4, DRD4, DRD5, DUOX1, DUOX2, DUSP1, EGFR, EGLN2, EIF2AK4, EIF2S1, ELAVL1, EMC2, ENPP2, EPAS1, FADS2, FANCD2, FBXW7, FH, FLT3, FTH1, FTL, FTMT, G6PD, GABARAPL1, GABARAPL2, GABPB1, GCH1, GCLC, GDF15, GLS2, GOT1, GPT2, GPX2, GPX4, HAMP, HAVCR1, HBA1, HELLS, HERPUD1, HIC1, HIF1A, HILPDA, HMGB1, HMOX1, HNF4A, HRAS, HSD17B11, HSF1, HSPA5, HSPB1, IDH1, IFNG, IL33, IL6, IREB2, ISCU, JDP2, JUN, KEAP1, KLHL24, KRAS, LAMP2, LONP1, LPCAT3, LPIN1, LURAP1L, MAFG, MAP1LC3A, MAP3K5, MAPK1, MAPK14, MAPK3, MAPK8, MAPK9, MIOX, MT1G, MT3, MTDH, MTOR, MUC1, MYB, NCF2, NCOA4, NF2, NFE2L2, NFS1, NGB, NNMT, NOS2, NOX1, NOX3, NOX4, NOX5, NQO1, NRAS, OTUB1, OXSR1, PANX1, PCK2, PEBP1, PGD, PHKG2, PIK3CA, PLIN2, PLIN4, PML, PRDX1, PRDX6, PRKAA1, PRKAA2, PROM2, PSAT1, PTGS2, RB1, RELA, RGS4, RIPK1, RPL8, RRM2, SAT1, SCD, SCP2, SELENOS, SESN2, SETD1B, SIRT1, SLC1A4, SLC1A5, SLC2A1, SLC2A12, SLC2A14, SLC2A3, SLC2A6, SLC2A8, SLC38A1, SLC3A2, SLC40A1, SLC7A11, SLC7A5, SNX4, SOCS1, SP1, SQSTM1, SRC, SRXN1, STAT3, STEAP3, STMN1, TF, TFAP2C, TFR2, TFRC, TGFBR1, TLR4, TMBIM4, TNFAIP3, TP53, TP63, TRIB3, TSC22D3, TUBE1, TXNIP, TXNRD1, UBC, ULK1, ULK2, VDAC2, VEGFA, VLDLR, WIPI1, WIPI2, XBP1, YWHAE, YY1AP1, ZEB1, ZFP36, ZFP69B, ZNF419
